Paper: PMC13772456 (part 11 of 12)
Gene lists read by software from the paper's tables and supplementary files (Rummagene). Names were converted to human gene symbols, whatever the organism studied; row order is not kept.

Column: 12957_2026_4546_MOESM3_ESM.csv--Unnamed_544
Genes (10): BTK, CERS6, GAB3, NRXN3, PIPOX, PLIN3, RER1, TMPRSS2, TP53INP2, UHRF2

Column: 12957_2026_4546_MOESM3_ESM.csv--Unnamed_545
Genes (8): B4GALT2, GRAMD2A, H3-5, KICS2, KLHL30, LAS1L, LRRK1, RNF168

Column: 12957_2026_4546_MOESM3_ESM.csv--Unnamed_546
Genes (8): ALX1, CHADL, DHH, EPS8L2, MRPL51, SPHK1, TTC24, UBP1

Column: 12957_2026_4546_MOESM3_ESM.csv--Unnamed_547
Genes (9): C11orf91, IGSF8, IL17RE, ITGAM, KITLG, NHP2, SLC25A38, SUMO3, WDR48

Column: 12957_2026_4546_MOESM3_ESM.csv--Unnamed_548
Genes (8): ATP9A, BCL2A1, DHX33, DVL1, NPW, PAF1, SAXO2, ZBTB38

Column: 12957_2026_4546_MOESM3_ESM.csv--Unnamed_549
Genes (9): CD302, CXCL13, DCN, FABP3, JUN, RAD23A, UBQLNL, WDR82, YIF1A

Column: 12957_2026_4546_MOESM3_ESM.csv--Unnamed_550
Genes (9): CCL23, H2AX, LENG1, LILRB2, N4BP3, NLRC4, PRTG, VAMP2, WDR53

Column: 12957_2026_4546_MOESM3_ESM.csv--Unnamed_551
Genes (11): ARRDC4, CD177, DIAPH2, EBP, LPIN3, LRRC3, NOC4L, PARS2, PECAM1, SNX32, TBCCD1

Column: 12957_2026_4546_MOESM3_ESM.csv--Unnamed_552
Genes (9): CCR10, CERS4, DLL3, HAS1, HTRA2, RDH5, RLN2, SAPCD1, WNT6

Column: 12957_2026_4546_MOESM3_ESM.csv--Unnamed_553
Genes (8): ALDH3A2, BCL11B, HSPA2, LTBR, MRPL38, NMNAT3, SACK1H, TSC22D2

Column: 12957_2026_4546_MOESM3_ESM.csv--Unnamed_554
Genes (9): ATRAID, CCDC160, DNAJA4, NTAN1, RGS16, RNF149, RPTOR, TMIE, ZDHHC21

Column: 12957_2026_4546_MOESM3_ESM.csv--Unnamed_555
Genes (11): ADCY4, BOLA2B, CCDC9B, MATK, MRPS24, PFKFB3, POU2F2, SLC11A2, TMEM39A, TNK1, XKR6

Column: 12957_2026_4546_MOESM3_ESM.csv--Unnamed_556
Genes (7): AP5B1, B3GNT7, CPS1, LHPP, SEC61B, SLAMF6, TCAIM

Column: 12957_2026_4546_MOESM3_ESM.csv--Unnamed_557
Genes (8): BRF2, DUSP9, ESAM, NAXE, NPL, UBALD1, VCPKMT, WDR5B

Column: 12957_2026_4546_MOESM3_ESM.csv--Unnamed_558
Genes (8): ATN1, FADS1, HECTD3, IL1R2, IL7R, PTPRJ, RBM6, TFG

Column: 12957_2026_4546_MOESM3_ESM.csv--Unnamed_559
Genes (7): CASQ1, MAPK13, MEF2C, NCK2, PLEKHJ1, ZNF354B, ZNF852

Column: 12957_2026_4546_MOESM3_ESM.csv--Unnamed_560
Genes (6): ISOC2, MGLL, RBM10, RHEX, TMEM41A, TMEM86B

Column: 12957_2026_4546_MOESM3_ESM.csv--Unnamed_561
Genes (10): C7orf57, CASKIN2, DBN1, GLTPD2, IFI44L, RPS12, SCRN1, SNRK, SUSD3, SYNGR2

Column: 12957_2026_4546_MOESM3_ESM.csv--Unnamed_562
Genes (6): EOLA2, EXT2, KIAA0513, PEAK1, S100A12, SPATA31H1

Column: 12957_2026_4546_MOESM3_ESM.csv--Unnamed_563
Genes (6): FAM228B, FN3K, MOB3B, SECTM1, SIRT6, SLC45A3

Column: 12957_2026_4546_MOESM3_ESM.csv--Unnamed_564
Genes (6): ACKR1, LRRC20, NUDT19, PYCR3, SH3GL2, ZC3H6

Column: 12957_2026_4546_MOESM3_ESM.csv--Unnamed_565
Genes (8): CD274, CD44, FBXO36, GIPC1, MLXIPL, SEC24D, TBC1D17, ZBTB37

Column: 12957_2026_4546_MOESM3_ESM.csv--Unnamed_566
Genes (7): ADAMDEC1, CC2D1B, CCS, KCNN2, NPHP3, PRELP, USP3

Column: 12957_2026_4546_MOESM3_ESM.csv--Unnamed_567
Genes (7): DDX41, DTX1, INHBA, LY75, PSME4, TLCD4-RWDD3, UMPS

Column: 12957_2026_4546_MOESM3_ESM.csv--Unnamed_568
Genes (9): CYSLTR1, EVA1B, HACD4, IFI44, LDHB, NT5C3B, SDC4, SLC9A7, ZNF823

Column: 12957_2026_4546_MOESM3_ESM.csv--Unnamed_569
Genes (8): ADA, ADCY9, CSTA, FANCF, SAMD4B, TAF6L, YEATS2, ZC3H15

Column: 12957_2026_4546_MOESM3_ESM.csv--Unnamed_570
Genes (7): CD22, CD83, IDH3A, MAP4K1, MFF, NOP16, YME1L1

Column: 12957_2026_4546_MOESM3_ESM.csv--Unnamed_571
Genes (6): ETV4, JTB, SPCS1, TNNC1, WDR43, ZBTB45

Column: 12957_2026_4546_MOESM3_ESM.csv--Unnamed_572
Genes (7): AK2, CXCL5, LYN, NDUFA3, NXT2, PDCD7, SPNS3

Column: 12957_2026_4546_MOESM3_ESM.csv--Unnamed_573
Genes (7): CCDC171, EPS15L1, MEI1, NUP188, SLC37A2, VPS8, XPO1

Column: 12957_2026_4546_MOESM3_ESM.csv--Unnamed_574
Genes (8): COPS7A, CSNK1D, DAG1, KIRREL2, OPRL1, SPINT2, TUBE1, ZNF451

Column: 12957_2026_4546_MOESM3_ESM.csv--Unnamed_575
Genes (8): C16orf96, DHPS, FBXL15, GPR183, POLR3E, PTPN18, SH3YL1, SUV39H2

Column: 12957_2026_4546_MOESM3_ESM.csv--Unnamed_576
Genes (8): APOL1, GP1BA, LIN37, PNP, SRRD, WDR27, XPC, ZFP69B

Column: 12957_2026_4546_MOESM3_ESM.csv--Unnamed_577
Genes (7): C12orf60, CCDC22, IGFL4, NUDCD3, PLA2G7, TMA7, ZYG11B

Column: 12957_2026_4546_MOESM3_ESM.csv--Unnamed_578
Genes (9): ERRFI1, FAM124A, GSE1, LMOD1, MPND, OLR1, SNRNP48, SRSF5, ZNF844

Column: 12957_2026_4546_MOESM3_ESM.csv--Unnamed_579
Genes (6): BMAL2, CEBPD, NUCB1, SWAP70, TMEM14C, WHAMM

Column: 12957_2026_4546_MOESM3_ESM.csv--Unnamed_580
Genes (7): GORASP2, MARK4, PRRT4, SFMBT1, SIGLEC14, TRAF5, XRN2

Column: 12957_2026_4546_MOESM3_ESM.csv--Unnamed_581
Genes (9): C4A, COX5B, FOXD1, IGSF6, RAB42, SAMD1, ZCCHC18, ZDHHC3, ZNHIT6

Column: 12957_2026_4546_MOESM3_ESM.csv--Unnamed_583
Genes (6): EAF2, KYNU, PGAP6, RAB11B, SPINT1, ZNF77

Column: 12957_2026_4546_MOESM3_ESM.csv--Unnamed_584
Genes (8): ADGRE5, CBR3, CBX2, GHRL, GPI, PCSK1, SLC35A3, ZBTB47

Column: 12957_2026_4546_MOESM3_ESM.csv--Unnamed_585
Genes (7): CDK11B, GRK6, HLA-DQA2, SLC1A1, SMARCA2, SPRN, TYW5

Column: 12957_2026_4546_MOESM3_ESM.csv--Unnamed_586
Genes (8): ADAM23, CD1C, CKAP4, GFER, MLF1, SERTAD1, SLC39A11, SRPK1

Column: 12957_2026_4546_MOESM3_ESM.csv--Unnamed_587
Genes (9): DPF2, KCNE4, NSMCE1, OXT, P2RY14, USP10, XRCC2, ZNF276, ZNF625

Column: 12957_2026_4546_MOESM3_ESM.csv--Unnamed_588
Genes (7): AOC3, CLTB, NME6, SH3BP4, SLC7A6, SOCS2, UNC5CL

Column: 12957_2026_4546_MOESM3_ESM.csv--Unnamed_589
Genes (8): ACD, AJM1, CST7, DDX60, GGT1, INSYN1, PDE8A, TYW3

Column: 12957_2026_4546_MOESM3_ESM.csv--Unnamed_591
Genes (8): ANXA6, CPA2, CXCL16, GMFG, IL17RB, NACC1, ZNF318, ZNF414

Column: 12957_2026_4546_MOESM3_ESM.csv--Unnamed_592
Genes (9): FBP1, FLCN, GNAO1, KLHL41, R3HDM4, SURF1, TSSK4, TTC23, ZNF830

Column: 12957_2026_4546_MOESM3_ESM.csv--Unnamed_593
Genes (6): DDX49, LMO4, MRPL34, PRPF38A, SLC7A7, WNT5A

Column: 12957_2026_4546_MOESM3_ESM.csv--Unnamed_594
Genes (7): ATG2A, ERFL, LCMT1, LIMA1, RALGPS1, RNF8, ZNF69

Column: 12957_2026_4546_MOESM3_ESM.csv--Unnamed_595
Genes (8): CSF3R, KCNG3, LGALS2, NECAB3, SLC35B1, SLC8A2, ZBTB8A, ZMYND11

Column: 12957_2026_4546_MOESM3_ESM.csv--Unnamed_596
Genes (6): ANKRD22, LIMK1, NRL, POLR2H, ZC3H8, ZNF333

Column: 12957_2026_4546_MOESM3_ESM.csv--Unnamed_597
Genes (7): B2M, HAGH, HTATIP2, LGALSL, SUPT5H, TMCC1, TMEM135

Column: 12957_2026_4546_MOESM3_ESM.csv--Unnamed_598
Genes (8): IFI27L2, MSN, NSG1, PAFAH1B3, RETN, SLC24A1, SLC24A5, WDFY1

Column: 12957_2026_4546_MOESM3_ESM.csv--Unnamed_599
Genes (6): COQ4, F8, LRRN3, PPP2R3A, SNRPD2, UBE2E3

Column: 12957_2026_4546_MOESM3_ESM.csv--Unnamed_600
Genes (8): COL5A1, GPN2, KCND3, LILRA5, MADD, PELI2, SNCA, ZNF37A

Column: 12957_2026_4546_MOESM3_ESM.csv--Unnamed_601
Genes (9): ARMH1, BOLA2-SMG1P6, CISD3, CPVL, GBP4, GNG5B, SERF2, SSR1, TSEN2

Column: 12957_2026_4546_MOESM3_ESM.csv--Unnamed_602
Genes (6): H1-10, IRF4, LILRA4, SIPA1, SPTBN1, ZNF343

Column: 12957_2026_4546_MOESM3_ESM.csv--Unnamed_604
Genes (8): GLMP, JAK3, MFSD2A, PIH1D1, PLEKHA2, RIPK1, SPR, TRAM2

Column: 12957_2026_4546_MOESM3_ESM.csv--Unnamed_605
Genes (7): KLHL17, LILRA1, NSF, PHYHIPL, STRIP2, TLE3, ZKSCAN2

Column: 12957_2026_4546_MOESM3_ESM.csv--Unnamed_606
Genes (9): ACOT8, C6orf163, CENPB, CXCL11, KIF1A, SLC25A28, SYDE2, TMEM131L, UQCRC2

Column: 12957_2026_4546_MOESM3_ESM.csv--Unnamed_607
Genes (8): ARHGAP27, PDRG1, RASSF2, TEX53, TSC2, USP13, ZNF324B, ZNHIT3

Column: 12957_2026_4546_MOESM3_ESM.csv--Unnamed_608
Genes (8): DGLUCY, HGS, NLRC5, RNF32, SLC35F5, TPRN, VMAC, ZFTA

Column: 12957_2026_4546_MOESM3_ESM.csv--Unnamed_609
Genes (7): ADM5, LYRM4, MANF, NUP210, PER2, SETD6, ZCCHC8

Column: 12957_2026_4546_MOESM3_ESM.csv--Unnamed_611
Genes (9): ADAP2, ATP5MC1, CHN2, JAG1, MXD1, RUBCN, TSLIG3C, WDSUB1, XCL1

Column: 12957_2026_4546_MOESM3_ESM.csv--Unnamed_612
Genes (6): BTK, CRADD, ITPKB, NINJ2, PARP9, SDF2

Column: 12957_2026_4546_MOESM3_ESM.csv--Unnamed_613
Genes (7): BLTP3A, GCDH, IGHMBP2, IRX3, PEX11A, SOCS3, TRIM66

Column: 12957_2026_4546_MOESM3_ESM.csv--Unnamed_615
Genes (6): ITGAM, JHY, PPP6R1, ST3GAL5, TMEM237, TRERF1

Column: 12957_2026_4546_MOESM3_ESM.csv--Unnamed_617
Genes (6): DCN, GCHFR, HPGD, KNOP1, UTP14A, ZNF878

Column: 12957_2026_4546_MOESM3_ESM.csv--Unnamed_619
Genes (8): CDIP1, DMGDH, EEF1G, IDI1, PECAM1, PTGER4, ROGDI, RRAS2

Column: 12957_2026_4546_MOESM3_ESM.csv--Unnamed_621
Genes (6): ASTN2, BCL11B, DHRS1, EEF2KMT, GSAP, YRDC

Column: 12957_2026_4546_MOESM3_ESM.csv--Unnamed_622
Genes (7): ENKD1, INPP1, SGPP2, STX10, TFRC, TMC8, TMEM182

Column: 12957_2026_4546_MOESM3_ESM.csv--Unnamed_623
Genes (6): FKBP4, INSL3, ITLN1, RGS12, USP39, ZFPL1

Column: 12957_2026_4546_MOESM3_ESM.csv--Unnamed_624
Genes (9): A2M, C2orf42, EPSTI1, MAP3K21, NDUFB3, PAM16, POU2F2, RFX1, TATDN2

Column: 12957_2026_4546_MOESM3_ESM.csv--Unnamed_625
Genes (8): ADGRG3, EMC9, GSS, MCTS2, SLAMF6, SNRPB2, SNX33, TLR8

Column: 12957_2026_4546_MOESM3_ESM.csv--Unnamed_626
Genes (9): ACTMAP, CMTM2, CRIP1, ESAM, FAM234A, KDM4B, NFKBIZ, PROS1, TMEM14A

Column: 12957_2026_4546_MOESM3_ESM.csv--Unnamed_627
Genes (7): IL7R, ISYNA1, OCIAD2, RPS4X, SIAH2, TAS2R10, TMEM230

Column: 12957_2026_4546_MOESM3_ESM.csv--Unnamed_628
Genes (7): C1orf56, CRHBP, FKBP10, KLF7, NUDT16, ZNF438, ZNF76

Column: 12957_2026_4546_MOESM3_ESM.csv--Unnamed_630
Genes (8): DMAC2, RAG1, SLX4IP, SUSD3, TAP1, THEM4, UBE2S, ZNF280B

Column: 12957_2026_4546_MOESM3_ESM.csv--Unnamed_631
Genes (6): ASPNAT, SEPHS1, SNRPB, TLNRD1, TSNARE1, ZDBF2

Column: 12957_2026_4546_MOESM3_ESM.csv--Unnamed_632
Genes (6): MMP24OS, SECTM1, TMX2, UGDH, VAV1, ZNF717

Column: 12957_2026_4546_MOESM3_ESM.csv--Unnamed_633
Genes (8): ACKR1, AKT2, EEPD1, MRPL21, RRP36, SNORC, ST8SIA4, TMEM176B

Column: 12957_2026_4546_MOESM3_ESM.csv--Unnamed_634
Genes (6): FUS, PRICKLE3, SLC25A20, STARD4, WAS, WRNIP1

Column: 12957_2026_4546_MOESM3_ESM.csv--Unnamed_636
Genes (6): GGCX, LY75, MEN1, PACSIN2, SLA, TBCD

Column: 12957_2026_4546_MOESM3_ESM.csv--Unnamed_637
Genes (6): CORO2A, KIF1C, POLDIP2, SLC25A12, WDFY4, ZNF205

Column: 12957_2026_4546_MOESM3_ESM.csv--Unnamed_638
Genes (9): ARHGDIB, BEX1, DYNLL1, IFI44, PPP1R12C, SLAMF8, TIMM44, WDPCP, ZNF589

Column: 12957_2026_4546_MOESM3_ESM.csv--Unnamed_640
Genes (7): AQP3, LST1, PNKP, PNMA6A, SERTAD4, SRRT, ZNF584

Column: 12957_2026_4546_MOESM3_ESM.csv--Unnamed_641
Genes (7): CD22, CYYR1, SRPK3, STK35, TMED1, TMPRSS9, VSIG4

Column: 12957_2026_4546_MOESM3_ESM.csv--Unnamed_642
Genes (7): BAX, CITED1, CR1, GALK1, PLS1, SLC5A6, TNFSF8

Column: 12957_2026_4546_MOESM3_ESM.csv--Unnamed_643
Genes (9): CCNQ, COBLL1, COG1, GPR141, IL17D, LYN, PIK3R5, TOE1, WWC3

Column: 12957_2026_4546_MOESM3_ESM.csv--Unnamed_644
Genes (9): ARPIN, CAMK1G, DNASE1L3, DNM2, MEI1, NFS1, SELL, SPATS2L, THAP8

Column: 12957_2026_4546_MOESM3_ESM.csv--Unnamed_645
Genes (7): MTLN, PARP3, PRXL2A, SAXO4, SEMA4D, SIGLEC1, SLC23A2

Column: 12957_2026_4546_MOESM3_ESM.csv--Unnamed_646
Genes (6): DNAJC1, GGT7, GPR183, HNRNPUL1, TSPAN10, ZNF620

Column: 12957_2026_4546_MOESM3_ESM.csv--Unnamed_647
Genes (8): APOL1, HLA-DRB5, ICAM2, INAFM1, NEO1, POLR2A, SEC61A2, UBE2O

Column: 12957_2026_4546_MOESM3_ESM.csv--Unnamed_648
Genes (9): CLEC9A, EIF3K, LHFPL1, ONECUT1, SEC16A, SIRPB2, STIM1, TGFBRAP1, TXNRD3

Column: 12957_2026_4546_MOESM3_ESM.csv--Unnamed_649
Genes (8): C19orf44, GAN, MAMDC2, OLR1, P2RY6, PDE4B, RCL1, TNFRSF1B

Column: 12957_2026_4546_MOESM3_ESM.csv--Unnamed_650
Genes (7): ASCL2, FOXD4, SLC20A1, SNRPA, TBC1D20, TMEM150B, VAT1L

Column: 12957_2026_4546_MOESM3_ESM.csv--Unnamed_651
Genes (7): IL27, KCNQ5, NAT14, NCKAP5L, SLC25A43, SLCO2B1, TEKT5

Column: 12957_2026_4546_MOESM3_ESM.csv--Unnamed_652
Genes (8): ATP6AP1, EVI5L, GIMAP2, HOPX, NAGS, NBEA, VOPP1, ZSCAN23

Column: 12957_2026_4546_MOESM3_ESM.csv--Unnamed_653
Genes (6): C4A, CCNA1, CCR1, MYRIP, RSU1, STK25

Column: 12957_2026_4546_MOESM3_ESM.csv--Unnamed_654
Genes (6): BLCAP, ETV7, GYS1, KMT2B, PIK3AP1, PLEKHH2

Column: 12957_2026_4546_MOESM3_ESM.csv--Unnamed_655
Genes (6): AP2S1, DDX51, EAF2, PRELID2, SUCLG1, TMEM273

Column: 12957_2026_4546_MOESM3_ESM.csv--Unnamed_656
Genes (6): GHRL, LZTS1, OXER1, PUSL1, PXMP4, URGCP

Column: 12957_2026_4546_MOESM3_ESM.csv--Unnamed_658
Genes (8): EIF3I, MAL2, NDRG3, P2RX5, RNF128, SLC29A3, TGFBR3, TRIM11

Column: 12957_2026_4546_MOESM3_ESM.csv--Unnamed_660
Genes (8): CPNE7, HPS5, MEX3D, OAS2, P2RY14, RPP40, RPS8, TIAM2

Column: 12957_2026_4546_MOESM3_ESM.csv--Unnamed_661
Genes (7): AOC3, C4orf54, CCDC74A, ITGB1BP1, PIDD1, PRRT1, RNF114

Column: 12957_2026_4546_MOESM3_ESM.csv--Unnamed_662
Genes (6): ANXA4, DDX60, HACL2, RPL36A-HNRNPH2, SRGN, TEX261

Column: 12957_2026_4546_MOESM3_ESM.csv--Unnamed_664
Genes (7): C12orf43, CEP68, CHCHD5, CXCL16, GPR19, STK39, ZMYND15

Column: 12957_2026_4546_MOESM3_ESM.csv--Unnamed_666
Genes (7): GRIN3A, MLEC, PSMC4, RASSF4, RBP7, STXBP1, TMEM185B

Column: 12957_2026_4546_MOESM3_ESM.csv--Unnamed_668
Genes (6): LGALS2, LYPLA2, MS4A6A, PPP1R26, PXDC1, TET3

Column: 12957_2026_4546_MOESM3_ESM.csv--Unnamed_672
Genes (7): B2M, BABAM1, CTTNBP2, ECHDC3, FAM222B, PLCG1, SLC8A1

Column: 12957_2026_4546_MOESM3_ESM.csv--Unnamed_673
Genes (6): CRACDL, GLI4, HLA-A, NFYC, PAWR, TMEM37

Column: 12957_2026_4546_MOESM3_ESM.csv--Unnamed_674
Genes (7): APOBEC3F, GSTO2, NSFL1C, POLE4, ROR1, TMEM39B, TNFAIP2

Column: 12957_2026_4546_MOESM3_ESM.csv--Unnamed_676
Genes (6): ARMH1, EPHX1, IFIT1, MLF2, NBPF3, PITRM1

Column: 12957_2026_4546_MOESM3_ESM.csv--Unnamed_677
Genes (6): ABTB1, GPAT4, IRF3, LILRA4, PTGDR, RRAGA

Column: 12957_2026_4546_MOESM3_ESM.csv--Unnamed_680
Genes (6): CD59, ERCC2, MMP17, NME3, SMIM7, TM6SF1

Column: 12957_2026_4546_MOESM3_ESM.csv--Unnamed_683
Genes (6): CHST10, IAH1, KANK2, KRT81, LPCAT3, MMAB

Column: 12957_2026_4546_MOESM3_ESM.csv--Unnamed_684
Genes (6): FBXL19, MYO7B, NUDT7, PARD6B, SLC2A5, TUBA3D

Column: 12957_2026_4546_MOESM3_ESM.csv--Unnamed_685
Genes (6): EPOR, FYB1, IGSF11, OGDH, PAQR8, SRR

Column: 12957_2026_4546_MOESM3_ESM.csv--Unnamed_686
Genes (7): LRRC63, MAP3K6, NICOL1, NOS1AP, PRCP, TRANK1, UBXN10

Column: 12957_2026_4546_MOESM3_ESM.csv--Unnamed_687
Genes (9): FAM234B, GNLY, KANTR, RFTN1, RUSF1, SUSD5, TSPO, WIPI1, XCL1

Column: 12957_2026_4546_MOESM3_ESM.csv--Unnamed_688
Genes (7): CCL3, GTF2F1, MIA, OR7C1, PARP9, S100A13, SMCO4

Column: 12957_2026_4546_MOESM3_ESM.csv--Unnamed_689
Genes (7): DNMT3B, GATAD2A, ITM2A, OSCAR, PLEKHA6, RPS27, SYT14

Column: 12957_2026_4546_MOESM3_ESM.csv--Unnamed_690
Genes (6): CTNNBL1, MRPL55, PDE6D, RNPEPL1, TMIGD3, WLS

Column: 12957_2026_4546_MOESM3_ESM.csv--Unnamed_691
Genes (6): CLPTM1, CNTF, ITPKC, SHISAL2A, TDRD10, TLR4

Column: 12957_2026_4546_MOESM3_ESM.csv--Unnamed_692
Genes (6): CHRNB1, HTR2B, LMO2, MARK2, MVK, TBX19

Column: 12957_2026_4546_MOESM3_ESM.csv--Unnamed_695
Genes (5): DDRGK1, GALNT3, NLRP3, PTGER4, RAB17

Column: 12957_2026_4546_MOESM3_ESM.csv--Unnamed_696
Genes (5): CTXN1, FBXW9, KLHL6, LNX1, SNAI3

Column: 12957_2026_4546_MOESM3_ESM.csv--Unnamed_698
Genes (5): BICRA, LYZ, TMC8, TRIR, WBP11

Column: 12957_2026_4546_MOESM3_ESM.csv--Unnamed_700
Genes (5): CCDC106, EPSTI1, PIK3CG, SCARB1, VAPB

Column: 12957_2026_4546_MOESM3_ESM.csv--Unnamed_701
Genes (6): CTSA, MGRN1, PDGFRB, PMM2, SZT2, TLR8

Column: 12957_2026_4546_MOESM3_ESM.csv--Unnamed_704
Genes (5): ACVR1B, P2RY11, PSMB2, SETSIP, SORT1

Column: 12957_2026_4546_MOESM3_ESM.csv--Unnamed_705
Genes (7): COL6A3, DGKD, FKBP10, GPKOW, RAB40C, TOMM20L, TOX2

Column: 12957_2026_4546_MOESM3_ESM.csv--Unnamed_707
Genes (6): DEPDC7, MEFV, MGAT4B, TAP1, TTYH2, UBL5

Column: 12957_2026_4546_MOESM3_ESM.csv--Unnamed_709
Genes (7): ABHD8, AZIN2, CALCRL, FBRSL1, MOCS1, TLR5, TNFAIP6

Column: 12957_2026_4546_MOESM3_ESM.csv--Unnamed_710
Genes (8): C2CD4D, CPEB1, HVCN1, LINGO2, MIF, OSTF1, ST8SIA4, TFIP11

Column: 12957_2026_4546_MOESM3_ESM.csv--Unnamed_711
Genes (6): CACNB2, HERC6, HEXA, QARS1, RPS21, TUBB4A

Column: 12957_2026_4546_MOESM3_ESM.csv--Unnamed_712
Genes (7): ADGRL4, MRPL4, NME1, OSM, SMAGP, TSC22D1, TTC22

Column: 12957_2026_4546_MOESM3_ESM.csv--Unnamed_713
Genes (6): AOC2, DRAP1, KIR2DL4, MILR1, NUDT18, PVR

Column: 12957_2026_4546_MOESM3_ESM.csv--Unnamed_717
Genes (6): FRMD4A, IRX6, NXT1, PCK2, TICAM1, ZDHHC18

Column: 12957_2026_4546_MOESM3_ESM.csv--Unnamed_718
Genes (6): ARMC5, GNPTG, MOB3C, SERTAD4, SLC45A1, TXNDC17

Column: 12957_2026_4546_MOESM3_ESM.csv--Unnamed_719
Genes (5): CYYR1, GPR137B, SLC31A2, SP100, VMA12

Column: 12957_2026_4546_MOESM3_ESM.csv--Unnamed_720
Genes (6): CR1, FTSJ1, MBP, MROH8, MTA3, TNNT3

Column: 12957_2026_4546_MOESM3_ESM.csv--Unnamed_721
Genes (5): CBX4, DUS2, EXOC3L4, PRR29, RAB27A

Column: 12957_2026_4546_MOESM3_ESM.csv--Unnamed_723
Genes (7): CIMAP1B, GPR141, HMOX2, MYO7A, ROBO1, SPSB3, XPNPEP3

Column: 12957_2026_4546_MOESM3_ESM.csv--Unnamed_724
Genes (5): CSK, LSM4, RNASE3, S100P, USF2

Column: 12957_2026_4546_MOESM3_ESM.csv--Unnamed_725
Genes (6): ADAMTS3, CCL4L2, RPS29, SAFB, SDS, SPRR2D

Column: 12957_2026_4546_MOESM3_ESM.csv--Unnamed_726
Genes (5): APOBEC3D, DNASE1L3, FAH, HNRNPAB, SLC1A3

Column: 12957_2026_4546_MOESM3_ESM.csv--Unnamed_727
Genes (5): C1orf122, DEF6, GIT1, SEMA4D, TGM2

Column: 12957_2026_4546_MOESM3_ESM.csv--Unnamed_728
Genes (5): ACTA2, IPO4, ORAI3, SLFN5, SPAG1

Column: 12957_2026_4546_MOESM3_ESM.csv--Unnamed_729
Genes (5): FN3KRP, GTPBP3, ICAM2, RIGI, VENTX

Column: 12957_2026_4546_MOESM3_ESM.csv--Unnamed_730
Genes (7): CLEC9A, LAP3, MIER2, PLCB3, SCARB2, SLC14A1, VNN1

Column: 12957_2026_4546_MOESM3_ESM.csv--Unnamed_732
Genes (6): ENDOU, FGD1, IDH3B, PRAM1, SUSD6, TMC7

Column: 12957_2026_4546_MOESM3_ESM.csv--Unnamed_733
Genes (5): ASCL2, CHMP1A, CLN3, PLCG2, RBM47

Column: 12957_2026_4546_MOESM3_ESM.csv--Unnamed_734
Genes (6): IL27, PSORS1C1, RGS20, SIAH1, SIX5, VAMP8

Column: 12957_2026_4546_MOESM3_ESM.csv--Unnamed_735
Genes (7): CMTM3, DECR2, FMN1, GIMAP2, ILKAP, RFFL, THG1L

Column: 12957_2026_4546_MOESM3_ESM.csv--Unnamed_736
Genes (5): CCR1, COL1A2, KPTN, RGS17, TBXAS1

Column: 12957_2026_4546_MOESM3_ESM.csv--Unnamed_737
Genes (5): BORCS8, ETV7, TBC1D7, TENT5C, TFEB

Column: 12957_2026_4546_MOESM3_ESM.csv--Unnamed_739
Genes (5): ADCY1, CPSF7, KAT8, TRPV2, VMO1

Column: 12957_2026_4546_MOESM3_ESM.csv--Unnamed_740
Genes (5): MALSU1, PEA15, PGAM4, SPACA9, UNC13D

Column: 12957_2026_4546_MOESM3_ESM.csv--Unnamed_741
Genes (6): KXD1, P2RX5, PKD2L1, POMGNT1, PTAFR, ZNF638

Column: 12957_2026_4546_MOESM3_ESM.csv--Unnamed_742
Genes (5): ANO9, ASMTL, MMP9, NDUFA7, POMK

Column: 12957_2026_4546_MOESM3_ESM.csv--Unnamed_743
Genes (5): OAS2, PAGR1, TMEM44, TMEM86A, UQCC4

Column: 12957_2026_4546_MOESM3_ESM.csv--Unnamed_746
Genes (5): LGALS9, NMRAL1, OTUD5, TLK1, TRAPPC6A

Column: 12957_2026_4546_MOESM3_ESM.csv--Unnamed_749
Genes (6): G6PD, GMPR, GRIN3A, SLC46A3, SLC7A8, TTC21B

Column: 12957_2026_4546_MOESM3_ESM.csv--Unnamed_750
Genes (6): GNA11, IL1B, IRF9, MYL6, NKX3-2, THAP1

Column: 12957_2026_4546_MOESM3_ESM.csv--Unnamed_752
Genes (5): CAMTA1, MS4A6A, PLPPR2, SLC2A6, WRN

Column: 12957_2026_4546_MOESM3_ESM.csv--Unnamed_753
Genes (6): ADAM22, CXCR4, NUB1, RFX8, SNRNP27, TRAF3IP2

Column: 12957_2026_4546_MOESM3_ESM.csv--Unnamed_755
Genes (6): DMWD, FOLR2, PHKG2, TEX29, TNFRSF1A, UCP2

Column: 12957_2026_4546_MOESM3_ESM.csv--Unnamed_757
Genes (6): DHRS4L2, DIPK1B, HLA-A, MAP1LC3B2, SLC25A13, TNIP1

Column: 12957_2026_4546_MOESM3_ESM.csv--Unnamed_758
Genes (6): APOBEC3F, ERCC1, SLC49A4, ST3GAL6, TSPAN33, ZNF195

Column: 12957_2026_4546_MOESM3_ESM.csv--Unnamed_759
Genes (6): ASAH1, GALM, KDF1, TERF2IP, TFAP4, TMCC2

Column: 12957_2026_4546_MOESM3_ESM.csv--Unnamed_760
Genes (5): C11orf96, CD200R1, GGA2, POP5, RAB33B

Column: 12957_2026_4546_MOESM3_ESM.csv--Unnamed_761
Genes (6): FHOD1, IFIT1, PYROXD1, RANBP10, TMEM258, TREM1

Column: 12957_2026_4546_MOESM3_ESM.csv--Unnamed_762
Genes (6): MRPS25, MT1H, PIGU, PUS10, SEC11A, SLC16A6

Column: 12957_2026_4546_MOESM3_ESM.csv--Unnamed_763
Genes (7): ANXA2R, ARHGAP45, B9D2, KLC2, RASGRP3, TUBB3, VPS35

Column: 12957_2026_4546_MOESM3_ESM.csv--Unnamed_766
Genes (5): CD1B, KBTBD8, RALGDS, SDCBP, STAMBP

Column: 12957_2026_4546_MOESM3_ESM.csv--Unnamed_767
Genes (5): CSF2, DUOX1, MRC1, TMBIM1, YWHAE

Column: 12957_2026_4546_MOESM3_ESM.csv--Unnamed_768
Genes (6): CCDC88C, GPRIN1, PSAP, SLC2A4, THOP1, UGGT1

Column: 12957_2026_4546_MOESM3_ESM.csv--Unnamed_769
Genes (6): ALDH16A1, KLHDC8A, SUSD2, TNPO2, TREM2, ZNF624

Column: 12957_2026_4546_MOESM3_ESM.csv--Unnamed_770
Genes (5): FNDC10, KRABD5, PLXNA1, PPP1R37, ZFP36L1

Column: 12957_2026_4546_MOESM3_ESM.csv--Unnamed_771
Genes (7): DUSP23, FYB1, PSEN2, RAB35, TYRP1, ZNF296, ZNF75D

Column: 12957_2026_4546_MOESM3_ESM.csv--Unnamed_773
Genes (7): GNLY, MAP3K10, NME8, PPME1, RPS4Y1, SLC37A1, ZFP91

Column: 12957_2026_4546_MOESM3_ESM.csv--Unnamed_774
Genes (6): CCL3, RHOB, RNASEH2C, TMEM170A, TRPM8, ZNF524

Column: 12957_2026_4546_MOESM3_ESM.csv--Unnamed_775
Genes (6): CLEC4E, GPATCH3, OSCAR, TCN2, UBE2Q2, VIM

Column: 12957_2026_4546_MOESM3_ESM.csv--Unnamed_776
Genes (5): C19orf38, EEIG1, MRPL49, SLC49A3, ZNF689

Column: 12957_2026_4546_MOESM3_ESM.csv--Unnamed_777
Genes (6): CRTAP, FARS2, FBXL12, SHISAL2A, TOR4A, ZNF490

Column: 12957_2026_4546_MOESM3_ESM.csv--Unnamed_778
Genes (6): FABP5, KLHDC7B, TPI1, TPK1, TRABD2B, ZNF699

Column: 12957_2026_4546_MOESM3_ESM.csv--Unnamed_779
Genes (6): EPB41L4A, POLR2G, PSME3IP1, TNC, TNFSF13, UBE2D4

Column: 12957_2026_4546_MOESM3_ESM.csv--Unnamed_780
Genes (6): B3GALT6, DNAJC5B, NT5C, TM2D2, TRIM46, TXLNB

Column: 12957_2026_4546_MOESM3_ESM.csv--Unnamed_781
Genes (6): GEM, RAB43, RABIF, RMC1, VWA5A, WDR33

Column: 12957_2026_4546_MOESM3_ESM.csv--Unnamed_784
Genes (6): CYB5R3, NABP2, PDHX, RGS2, RNF122, SNAI3

Column: 12957_2026_4546_MOESM3_ESM.csv--Unnamed_785
Genes (6): NADK, PGAP3, SAMD9, TDRD6, YPEL5, ZNF688

Column: 12957_2026_4546_MOESM3_ESM.csv--Unnamed_786
Genes (5): LYZ, SLC2A4RG, TNFRSF11A, TSPAN5, UBE2G1

Column: 12957_2026_4546_MOESM3_ESM.csv--Unnamed_787
Genes (7): EGLN2, EWSR1, GPX1, PLAAT4, RAB6B, SIGLEC12, USP7

Column: 12957_2026_4546_MOESM3_ESM.csv--Unnamed_788
Genes (7): CD33, FAM117B, HIGD2A, PIK3CG, RIPOR1, RNF112, VEPH1

Column: 12957_2026_4546_MOESM3_ESM.csv--Unnamed_789
Genes (5): FAAH2, NID2, STRN4, TTC19, WHRN

Column: 12957_2026_4546_MOESM3_ESM.csv--Unnamed_790
Genes (5): FATE1, GRAMD1A, PDGFRB, PGP, SOWAHC

Column: 12957_2026_4546_MOESM3_ESM.csv--Unnamed_791
Genes (7): ATAD3B, CYRIA, EMX2, POLR1G, RNF141, SLC18B1, TMEM236

Column: 12957_2026_4546_MOESM3_ESM.csv--Unnamed_793
Genes (6): AK8, ANKRD35, GEMIN7, IFI30, STING1, TTC17

Column: 12957_2026_4546_MOESM3_ESM.csv--Unnamed_794
Genes (5): CA14, CSF1, H2AC20, SHISA4, TBC1D9

Column: 12957_2026_4546_MOESM3_ESM.csv--Unnamed_795
Genes (6): FAM151A, KRT80, MGST3, RABEP2, SIPA1L1, TMED6

Column: 12957_2026_4546_MOESM3_ESM.csv--Unnamed_796
Genes (5): COL6A3, SHC1, TMEM161A, TONSL, YWHAB

Column: 12957_2026_4546_MOESM3_ESM.csv--Unnamed_797
Genes (5): MAN1B1, RYR1, SNX12, VASN, ZZEF1

Column: 12957_2026_4546_MOESM3_ESM.csv--Unnamed_798
Genes (5): MCTP2, NPR1, NUTF2, UBC, ZNF217

Column: 12957_2026_4546_MOESM3_ESM.csv--Unnamed_799
Genes (5): ANKRD52, MYCT1, RLBP1, ZCRB1, ZNF696

Column: 12957_2026_4546_MOESM3_ESM.csv--Unnamed_800
Genes (6): CALCRL, CXCL12, IPO13, RUBCNL, SAAL1, SMUG1

Column: 12957_2026_4546_MOESM3_ESM.csv--Unnamed_801
Genes (6): COPRS, FFAR2, HVCN1, PRDM1, SNTB2, TACR2

Column: 12957_2026_4546_MOESM3_ESM.csv--Unnamed_802
Genes (5): ARRB2, HERC6, KCNH1, ME3, ZP1

Column: 12957_2026_4546_MOESM3_ESM.csv--Unnamed_803
Genes (7): ADGRL4, ECM2, HDAC11, NCALD, NOMO3, PRODH, S100A3

Column: 12957_2026_4546_MOESM3_ESM.csv--Unnamed_804
Genes (5): COA3, MORN1, SLC28A3, TTPAL, TULP3

Column: 12957_2026_4546_MOESM3_ESM.csv--Unnamed_805
Genes (6): AGPAT3, BAIAP2L2, DCXR, PPP1R15A, SIDT1, STIM2

Column: 12957_2026_4546_MOESM3_ESM.csv--Unnamed_806
Genes (7): DDX28, GNA15, IL18RAP, SNAPC2, SRGAP3, TP53INP2, TTI1

Column: 12957_2026_4546_MOESM3_ESM.csv--Unnamed_810
Genes (5): ALDH3A1, C5AR1, CORO7, TTLL4, ZNF618

Column: 12957_2026_4546_MOESM3_ESM.csv--Unnamed_812
Genes (6): CDK11A, NDUFB4, OASL, SP100, TMEM117, XKR8

Column: 12957_2026_4546_MOESM3_ESM.csv--Unnamed_814
Genes (5): EXOC3L4, HSBP1L1, NDUFV1, RBM14, TWSG1

Column: 12957_2026_4546_MOESM3_ESM.csv--Unnamed_815
Genes (5): FBXO15, FCRLA, STK38L, TLE5, VAC14

Column: 12957_2026_4546_MOESM3_ESM.csv--Unnamed_816
Genes (6): CDHR2, CIMAP1B, IFIT3, RILPL1, TIMM13, TM9SF4

Column: 12957_2026_4546_MOESM3_ESM.csv--Unnamed_818
Genes (5): ATP6V0E1, CCL4L2, JSRP1, MET, RAPGEF1

Column: 12957_2026_4546_MOESM3_ESM.csv--Unnamed_819
Genes (7): APOBEC3D, MSX2, NFIC, PKP4, PLXNC1, PTGER2, TM4SF1

Column: 12957_2026_4546_MOESM3_ESM.csv--Unnamed_820
Genes (6): DEF6, ELFN1, NFKBIB, RNF25, TRIM21, UNC119B

Column: 12957_2026_4546_MOESM3_ESM.csv--Unnamed_821
Genes (6): ACTA2, C3orf52, MANBAL, STUM, TEAD4, WEE1

Column: 12957_2026_4546_MOESM3_ESM.csv--Unnamed_822
Genes (5): BCS1L, CLEC2D, SLC22A4, TSPAN14, VGLL4

Column: 12957_2026_4546_MOESM3_ESM.csv--Unnamed_823
Genes (5): ANXA5, LANCL2, RAP1GAP, RIGI, ZDHHC13

Column: 12957_2026_4546_MOESM3_ESM.csv--Unnamed_824
Genes (6): CD1D, HNRNPUL2, LAP3, LRFN3, P2RX4, ZNF19

Column: 12957_2026_4546_MOESM3_ESM.csv--Unnamed_826
Genes (5): ACTL10, PKD1L1, PTPRC, SMIM10L1, TRPT1

Column: 12957_2026_4546_MOESM3_ESM.csv--Unnamed_827
Genes (6): FAHD1, IRF7, MRO, PACS1, PRAM1, UTS2B

Column: 12957_2026_4546_MOESM3_ESM.csv--Unnamed_828
Genes (6): DDA1, FCER1G, MRPS17, PLCG2, TRIB1, TSGA10

Column: 12957_2026_4546_MOESM3_ESM.csv--Unnamed_830
Genes (5): AFF3, GPR34, JPT2, MIGA2, STPG1

Column: 12957_2026_4546_MOESM3_ESM.csv--Unnamed_832
Genes (5): DOK7, KLRC4, POLR3K, RAET1G, USP22

Column: 12957_2026_4546_MOESM3_ESM.csv--Unnamed_833
Genes (6): CYB5R1, KATNIP, PATL2, RTN4, SLC35H1, TENT5C

Column: 12957_2026_4546_MOESM3_ESM.csv--Unnamed_837
Genes (6): CARD16, CLDN4, HOMER3, PAK4, RNF144B, TANC1

Column: 12957_2026_4546_MOESM3_ESM.csv--Unnamed_838
Genes (5): CALM3, DSE, PTAFR, SPATS2, TMEM63C

Column: 12957_2026_4546_MOESM3_ESM.csv--Unnamed_841
Genes (5): ENO1, RXRA, TMSB4X, TPGS2, ZNF512

Column: 12957_2026_4546_MOESM3_ESM.csv--Unnamed_843
Genes (5): ATP6V1B2, F12, NPTXR, SPATC1, YARS2

Column: 12957_2026_4546_MOESM3_ESM.csv--Unnamed_844
Genes (5): BIRC3, EPB41L3, MSRB1, PDCD2L, ZCCHC14

Column: 12957_2026_4546_MOESM3_ESM.csv--Unnamed_845
Genes (5): DUSP8, FLT3LG, RHBDF1, RPS6KA4, UQCC1

Column: 12957_2026_4546_MOESM3_ESM.csv--Unnamed_846
Genes (5): CASP5, GBP2, HTR7, MYPOP, TMEM169

Column: 12957_2026_4546_MOESM3_ESM.csv--Unnamed_848
Genes (5): CXCL2, GTF3C1, SEPTIN4, SPHK2, ZMYND8

Column: 12957_2026_4546_MOESM3_ESM.csv--Unnamed_849
Genes (5): HDAC6, HERPUD1, HLA-F, IRF9, OMG

Column: 12957_2026_4546_MOESM3_ESM.csv--Unnamed_850
Genes (6): ACOT7, BCKDHA, CCDC170, SAMD9L, TNFRSF10B, ZFAND4

Column: 12957_2026_4546_MOESM3_ESM.csv--Unnamed_852
Genes (5): ABCB9, CXCR4, KCND1, NR4A3, TANGO6

Column: 12957_2026_4546_MOESM3_ESM.csv--Unnamed_854
Genes (5): DAZAP1, FOLR2, HLA-DQB2, KCTD5, SEPTIN3

Column: 12957_2026_4546_MOESM3_ESM.csv--Unnamed_857
Genes (5): CFP, DRAXIN, NCDN, RENBP, UBE2F

Column: 12957_2026_4546_MOESM3_ESM.csv--Unnamed_862
Genes (5): ARHGAP45, HDLBP, PNPLA6, RASEF, TAF10

Column: 12957_2026_4546_MOESM3_ESM.csv--Unnamed_863
Genes (5): ARHGEF5, CST2, GAA, P2RX7, TRIM68

Column: 12957_2026_4546_MOESM3_ESM.csv--Unnamed_866
Genes (5): CCL8, COLGALT1, GPR161, HDAC4, KBTBD8

Column: 12957_2026_4546_MOESM3_ESM.csv--Unnamed_867
Genes (5): MRC1, NAA10, RAB11FIP1, ULBP2, ZNF516

Column: 12957_2026_4546_MOESM3_ESM.csv--Unnamed_869
Genes (5): CASS4, NDUFAF3, PEF1, SVIP, TREM2

Column: 12957_2026_4546_MOESM3_ESM.csv--Unnamed_874
Genes (5): C12orf76, NDUFA10, NPAS1, RPS4Y1, SWSAP1

Column: 12957_2026_4546_MOESM3_ESM.csv--Unnamed_875
Genes (5): DKK1, GYPC, IGFL2, MAN1A1, RNF187

Column: 12957_2026_4546_MOESM3_ESM.csv--Unnamed_877
Genes (5): CLEC4E, CYTH2, EGF, EMP1, PLXNB3

Column: 12957_2026_4546_MOESM3_ESM.csv--Unnamed_878
Genes (5): C19orf38, CLEC3B, DHX34, NDUFAB1, TLCD2

Column: 12957_2026_4546_MOESM3_ESM.csv--Unnamed_880
Genes (5): HSD11B1L, KLHDC7B, LIF, SALL4, ZHX3

Column: 12957_2026_4546_MOESM3_ESM.csv--Unnamed_884
Genes (5): ADAMTS12, ARHGEF18, CASP9, CEACAM21, ZNF778

Column: 12957_2026_4546_MOESM3_ESM.csv--Unnamed_886
Genes (5): ETV2, PLOD1, PPFIBP2, PROSER2, SELENOP
